Paper: PMC12089342
Gene lists read by software from the paper's tables and supplementary files (Rummagene). Names were converted to human gene symbols, whatever the organism studied; row order is not kept.

Column: 41467_2025_59986_MOESM6_ESM.xlsx-P-values-Figure_2
Genes (5): GGCT, GCA, GCG, GUCY2C, QPCT
